Paper: PMC12408681
Source: Rummagene, which extracts columns of genes from supplementary tables. Genes are given as human symbols even where the study used another organism, and not in the table's order.

Column: 204_2025_4086_MOESM1_ESM.docx-5-
Genes (13): BBS9, C12orf57, C2, C3, C4A, C5, C6, C7, C9, NUCLEOLIN, PLAC8, SUPT20H, TBL1XR1
